Paper: PMC13270985
Source: Rummagene, which extracts columns of genes from supplementary tables. Genes are given as human symbols even where the study used another organism, and not in the table's order.

Column: v1.xml-Table_5-Unnamed_0
Genes (14): CCL17, IL7, THPO, MUC16, B2M, IL6, IL10, A2M, ICAM1, IL18, CRP, TNC, VCAM1, IL5
